Gene lists read by software from the paper's tables and supplementary files (Rummagene). Names were converted to human gene symbols, whatever the organism studied; row order is not kept.

Genes (6): IFI16 ID4 RPS18 ITGA6 RPS6 PMAIP1
Column: fonc-03-00316.nxml--Exemplary_genes
Caption: To reduce the impact of confounding thymocytes, we focused GSEA on type A and B**3**  Significantly enriched functional pathways in type A and B3 thymomas and TSCC using normalized enrichment scores (NES) of >1.6 and p < 0.05 between at least two comparisons; NP, normalized p-values (24). The “exemplary genes” are the genes with the strongest (>1.3-fold) significant (p < 0.05) differential expression in the indicated Gene Ontology pathway. Genes given in bold are discussed in the textIFI16IL8RB, KAL1, SAA1ID4ITGA6RPS18RPS6, RPS18RPS6PMAIP1IGHG3

Paper: PMC3876280
